Paper: PMC10258790 (part 2 of 5)
Source: Rummagene, which extracts columns of genes from supplementary tables. Genes are given as human symbols even where the study used another organism, and not in the table's order.

Column: 41467_2023_39191_MOESM10_ESM.xlsx-state23-human_low-Unnamed_14
Caption: using the Phylo-HMGP model43 (Fig. 4d and Supplementary Fig. 34b, c and Supplementary Data **7**)  Supplementary Data 7
Genes (57): DPH6, CRYBA2, SCN9A, SLC43A2, HYI, C1QL1, NR1D1, EFTUD2, MEIS1, RALYL, PLCB1, PTPRF, SEMA3D, MSL1, CNTN5, WIPF3, OTOF, RUNX1T1, PEX16, PITPNA, WNT6, ANKEF1, CCNYL1, GFAP, EPN3, MYCBPAP, PRPF8, WNT10A, PDCD10, TNR, RBP2, QRSL1, KCNV2, SERPINI1, TMEM178A, MED24, ALCAM, GABRG2, EPDR1, TRHDE, SPATA20, FBXO10, SLC7A14, LMO3, MELTF, TSTD2, THRA, EPHA7, LARGE2, CASC3, ADAMTS5, MFN1, FEV, CDIN1, KANK4, SERPINF1, EDIL3

Column: 41467_2023_39191_MOESM10_ESM.xlsx-state23-human_low-Unnamed_18
Caption: using the Phylo-HMGP model43 (Fig. 4d and Supplementary Fig. 34b, c and Supplementary Data **7**)  Supplementary Data 7
Genes (61): SORCS1, MSL1, ADAMTS5, EDIL3, WASHC3, WNT10A, GRID2, SNAP25, MEIS1, KIF18B, NR1D1, LARGE2, PTPRF, ZEB2, GFAP, SCN9A, TNR, TMEM178A, FEV, SERPINF1, EPN3, PLCB1, RUNX1T1, ALCAM, MAPK8IP1, EPHA7, MELTF, SLC7A14, GABRG2, OTOF, CASC3, NEUROG1, SLC43A2, TTC29, ZNF639, SNRNP48, ANKEF1, CLNK, PEX16, C1QL1, KANK4, EPHA5, PITPNA, CRYBA2, KCNV2, HYI, CCNYL1, CDIN1, EPDR1, MYCBPAP, CNTN5, MFN1, SPATA20, TRHDE, RALYL, FREY1, WIPF3, CIMIP2C, DPH6, PRPF8, FBXO10

Column: 41467_2023_39191_MOESM10_ESM.xlsx-state23-human_low-Unnamed_26
Caption: using the Phylo-HMGP model43 (Fig. 4d and Supplementary Fig. 34b, c and Supplementary Data **7**)  Supplementary Data 7
Genes (64): RBP2, GJC1, KIF18B, TNR, ZEB2, SLC43A2, C1QL1, SEMA6A, SPATA20, PRPF8, SCN9A, SLC7A14, SEMA3D, SERPINF1, EDIL3, TMEM178A, PEX16, EPN3, EPHA5, OTOF, RP1L1, KCNV2, ADAMTS5, PTPRF, WNT6, KANK4, FBXO10, MEIS1, TTC29, WNT10A, NR1D1, MELTF, GABRG2, MAPK8IP1, CNTN5, MYCBPAP, DPH6, HYI, MSL1, CIMIP2C, WIPF3, CASC3, SNRNP48, CCNYL1, ALCAM, ANKEF1, EPHA7, CDIN1, MFN1, TMC1, EFTUD2, RALYL, ZNF639, TRHDE, LMO3, PITPNA, LARGE2, MED24, NEUROG1, THRA, SLC24A3, EPDR1, GFAP, CRYBA2

Column: 41467_2023_39191_MOESM10_ESM.xlsx-state23-human_low-Unnamed_30
Caption: using the Phylo-HMGP model43 (Fig. 4d and Supplementary Fig. 34b, c and Supplementary Data **7**)  Supplementary Data 7
Genes (64): RALYL, WIPF2, WIPF3, TRHDE, PTPRF, ANKEF1, OTOF, HYI, SNRNP48, SERPINI1, LMO3, RUNX1T1, EPHA5, TTC29, CRYBA2, WNT6, PDCD10, CNTN5, PITPNA, WNT10A, KIF18B, EPHA7, SORCS1, MSL1, TNR, SEMA3D, MFN1, GJC1, PLCB1, MEIS1, C1QL1, ZEB2, SLC7A14, PEX16, DPH6, MELTF, FAM187A, SEMA6A, MYCBPAP, CLNK, GABRG2, MAPK8IP1, TMC1, PRPF8, SLC43A2, CCNYL1, GFAP, SPATA20, WASHC3, TMEM178A, TSTD2, KANK4, ALCAM, KCNV2, MED24, ADAMTS5, SCN9A, THRA, SERPINF1, EPN3, NEUROG1, NR1D1, LARGE2, FEV

Column: 41467_2023_39191_MOESM10_ESM.xlsx-state24-human_high-Unnamed_5; 41467_2023_39191_MOESM10_ESM.xlsx-state24-human_high-Unnamed_6
Caption: using the Phylo-HMGP model43 (Fig. 4d and Supplementary Fig. 34b, c and Supplementary Data **7**)  Supplementary Data 7
Genes (148): LCP2, NOMO3, BPIFB3, RBM15, KCNIP3, TTC8, MRPL45, SLC12A6, CYP19A1, GABARAPL2, ATRNL1, SMARCA2, PIGO, COQ2, OTOA, PLA2G3, DCUN1D4, PTPN4, NAALAD2, RAPGEF4, LIMK2, STOML2, TAS2R60, ITGA11, COQ3, ATP6V0D2, KPNB1, VSX2, PXYLP1, PTPRD, PPIL2, LGI2, BCL2L1, TPPP3, GLDN, TMPRSS11E, SLC24A4, LBR, NOBOX, ZYX, CLTC, ELAVL2, SPATA31G1, E2F8, HSD17B7, NRCAM, DPYSL5, ANKRD42, LAMTOR5, CCSER1, PIP5K1B, TGFB3, CHMP1B, PROM2, SUPT16H, SLC16A10, HNF1B, ADORA2B, GPR139, VWA3A, ATP2A1, KRTAP26-1, PRKD1, SNX14, MIEF1, SDF2L1, PTPRK, GTF2H2C, BPIFB4, AKAP7, SOCS7, ATAD5, WT1, KRTAP7-1, NKAIN2, SAMD4A, LACTB, PDE5A, ZDHHC1, ABCC6, EBNA1BP2, MED13, ARHGEF5, MERTK, CPT2, OSBPL11, TMCO4, C1orf210, ARHGAP11A, SINHCAF, CSF2, DMRT1, RUFY2, CRLF3, SLC16A4, KIFC3, RTKN2, WSB2, POLR2M, IL3, SCG5, ATOSB, TEP1, OR51B4, ID1, TBATA, SBK1, GPR179, SYNCRIP, RNASE8, TBKBP1, TAS2R41, FANCG, TPM1, ASAH2, PNISR, CSRP3, DARS1, IGSF6, ZBTB38, MGST3, DAD1, CLDN8, FABP1, ALDH7A1, KRTAP8-1, DEFB119, ZNHIT3, BPIFB6, KANSL1, DMRT3, RECK, SMCO4, TMEM125, SDR42E2, POLG2, SMARCD2, PHAX, MAPKAPK2, CA2, SHTN1, KRTAP11-1, DEFB118, VCP, EPHA1, POLR1B, TMEM231, KCNIP1

Column: 41467_2023_39191_MOESM10_ESM.xlsx-state24-human_high-Unnamed_14
Caption: using the Phylo-HMGP model43 (Fig. 4d and Supplementary Fig. 34b, c and Supplementary Data **7**)  Supplementary Data 7
Genes (128): SLC35F6, DAD1, CCDC110, NAALAD2, EPHA1, CHRM5, CEP170, ID1, SLC12A6, MGST3, CA2, LCP2, MED13, CYP19A1, BCL2L1, POLR1B, WT1, KPNB1, NDE1, SLC16A4, IGSF6, RABEP2, ZNF365, RECK, KCNIP1, C1orf116, RUFY2, TRIM16, LEPR, FEZF1, GLDN, CSRP3, SLC24A4, MARF1, CHMP1B, LACTB, ARHGEF5, CHD8, DMRT3, MERTK, GABARAPL2, TBKBP1, ABCC6, E2F8, PLA2G3, POLR3E, AKAP7, VSX2, PIGO, CPLX2, TTC8, SAMD4A, BPIFB3, KCNIP3, ADORA2B, DEFB119, SUPT6H, NPEPPS, RBM15, ANKRD37, PDE5A, ITGA11, SCRN1, ATAD5, ATRNL1, DARS1, TTC19, POLR2M, SINHCAF, KRTAP24-1, TAS2R41, PHAX, KRTAP11-1, WSB2, LMLN, EMC7, RTKN2, PLEKHG4, ASAH2, SNX14, CLTC, HNF1B, TMEM231, SOCS7, OTOA, TAS2R60, GPR179, NOBOX, TBATA, GATM, GPR139, SYNCRIP, SDF2L1, RAPGEF4, SLC16A10, CLDN8, CENPA, CSF2, COQ2, PROM2, OSBPL11, TMCO4, COQ3, TCAF1, ANKRD42, PPIL2, CRLF3, CD19, VWA3A, BPIFB6, C1orf210, LIMK2, DCUN1D4, POLG2, OR51B4, NKAIN2, SDF2, ZDHHC1, KANSL1, PTPRK, CPT2, UNC13B, DPYSL5, SDR42E2, ATP2A1, RNF185, SUPT16H, MRPL45

Column: 41467_2023_39191_MOESM10_ESM.xlsx-state24-human_high-Unnamed_18
Caption: using the Phylo-HMGP model43 (Fig. 4d and Supplementary Fig. 34b, c and Supplementary Data **7**)  Supplementary Data 7
Genes (124): KCNIP3, TTC8, ATOSB, LEPR, LMLN, EMC7, ADORA2B, RUFY2, PTPN4, LBR, VWA3A, CD19, PIP5K1B, SYNCRIP, DARS1, ZYX, SUPT16H, TMEM231, LGI2, YTHDC1, TMPRSS11E, OSBPL11, CSRP3, GLDN, WNT9B, BCL2L1, NKAIN2, MERTK, RMND5A, SINHCAF, SLC16A10, TBKBP1, NRCAM, ATRNL1, HSD17B7, POLR2M, BPIFB6, KPNB1, NOBOX, FEZF1, TMCO4, PROM2, TMEM125, SOX30, ZBTB38, DPYSL5, RECK, WSB2, SAMD4A, PTPRK, ATP2A1, E2F8, FMN1, TPM1, CDR2, DMRT3, NPEPPS, SBK1, DMRT1, SNX14, IGSF6, TRIM16, ATAD5, FAXC, YDJC, SDR42E2, ZNHIT3, EPHA1, TEP1, GPR139, MED13, AKAP7, CCSER1, MRPL45, MAPKAPK2, CHRM5, CA2, VSX2, DCUN1D4, PLEKHG4, PDE5A, OTOA, CPT2, TBATA, PTPRD, C1orf210, SPATA31G1, KRTAP11-1, ID1, PLA2G3, SCG5, GPR179, RBM15, PPIL2, SMOX, ITGA11, VCP, PXYLP1, TAS2R60, C1orf116, CLTC, KCNIP1, SLC24A4, ANKRD42, CENPA, FKBP14, CRLF3, COQ2, GATM, SOCS7, STOML2, TAS2R41, KRTAP24-1, RAPGEF4, CLDN8, LACTB, ARHGEF5, INPP5J, RABEP2, SLC35F6, MGST3, KANSL1, LCP2, PLEKHA8

Column: 41467_2023_39191_MOESM10_ESM.xlsx-state24-human_high-Unnamed_26
Caption: using the Phylo-HMGP model43 (Fig. 4d and Supplementary Fig. 34b, c and Supplementary Data **7**)  Supplementary Data 7
Genes (125): CD19, ZSWIM7, TAS2R41, LACTB, TBKBP1, OR10AC1, LBR, ARHGEF5, OTOA, SNX14, NPEPPS, MERTK, SH2B1, CLDN8, ALDH7A1, CDR2, TMEM231, IGSF6, RUFY2, E2F8, PXYLP1, PLA2G3, BPIFB4, GPR139, CLTC, SLC35F6, ZDHHC1, TTC19, SOX30, BCL2L1, SCG5, SMOX, SPNS1, VCP, MGAT3, KRTAP24-1, ANKRD37, CEP170, TBATA, DEFB118, VWA3A, HOXA3, ANKRD29, ATP2A1, NKAIN2, WT1, DCUN1D4, HSD17B7, SAMD4A, ATRNL1, TPPP3, DARS1, ZNHIT3, TPM1, PIGO, SINHCAF, CSRP3, TMCO4, DEFB119, TMCO6, TTC8, FABP1, ID1, ANKRD42, SYNCRIP, LCP2, FANCG, PPIL2, CYP19A1, PROM2, NDE1, CENPA, CKLF, CLEC3B, BPIFB6, KANSL1, MED13, WNT9B, GABARAPL2, AKAP7, RBM15, SOCS7, DMRT1, KRTAP8-1, OSBPL11, PDE5A, RMND5A, PHAX, ITGA11, PNISR, POLR1B, EMC7, ATAD5, KPNB1, GPR179, SLC16A4, SDF2L1, INPP5J, GATM, ZYX, BPIFB3, L3MBTL4, RECK, COQ2, EPHA1, IL3, LGI2, SLC24A4, HNF1B, RAPGEF4, OR51B4, SUPT16H, LMLN, CRLF3, DMRT3, CPT2, LEPR, POLG2, SBK1, GLDN, COQ3, KRTAP7-1, CPLX2, VSX2, KCNIP3

Column: 41467_2023_39191_MOESM10_ESM.xlsx-state24-human_high-Unnamed_30
Caption: using the Phylo-HMGP model43 (Fig. 4d and Supplementary Fig. 34b, c and Supplementary Data **7**)  Supplementary Data 7
Genes (143): TBKBP1, ABCC6, PROM2, CCDC86, PIGO, RBM15, KRTAP26-1, LCP2, SLC12A6, MAPKAPK2, PPIL2, LEPR, SDF2, MGST3, NPEPPS, GPR139, POLR1B, ANKRD42, BPIFB3, HOXA3, DCUN1D4, E2F8, CHD8, DEFB119, WNT9B, GATM, INPP5J, GPR179, RUFY2, EPHA1, SCG5, MED13, ANKRD37, R3HDM1, RAPGEF4, LIMK2, AKAP7, POLG2, SAMD4A, DMRT3, LAMTOR5, COQ3, BPIFB4, ROBO1, RECK, DAD1, CSRP3, ATAD5, CD8A, KRTAP7-1, CD19, LGI2, ASAH2, TCAF1, CPLX2, CHRM5, VSX2, TMEM231, SNX14, KPNB1, NAALAD2, PHAX, RMND5A, HNF1B, RTKN2, KRTAP11-1, TPM1, WT1, RNF185, CENPA, COQ2, SLC16A4, SLC24A4, PLEKHG4, GABARAPL2, SUPT16H, SDR42E2, SOCS7, PLEKHA8, PLPP4, TTC8, STOML2, DMRT1, ATP2A1, PTPRK, SYNCRIP, KCNIP3, IGSF6, CLTC, SDF2L1, ID1, ITGA11, CYP19A1, NKAIN2, SOX30, ATRNL1, LACTB, KRTAP8-1, POLR2M, ALDH7A1, C1orf210, SH2B1, TPPP3, PDE5A, PTPN4, PLA2G3, OTOA, BPIFB6, HSD17B7, SCRN1, SUPT6H, CRLF3, EMC7, RABEP2, TEP1, VWA3A, TMPRSS11E, DPYSL5, AVEN, CLDN8, BCL2L1, NOBOX, PNISR, TAS2R41, WSB2, FABP1, MRPL45, SMARCD2, CPT2, PAMR1, LMLN, OSBPL11, KCNIP1, DARS1, ARHGEF5, L3MBTL4, CA2, MGAT3, SMOX, TMCO4, NDE1, ZDHHC1, SLC35F6

Column: 41467_2023_39191_MOESM10_ESM.xlsx-state25-pig_high-Unnamed_5; 41467_2023_39191_MOESM10_ESM.xlsx-state25-pig_high-Unnamed_6
Caption: using the Phylo-HMGP model43 (Fig. 4d and Supplementary Fig. 34b, c and Supplementary Data **7**)  Supplementary Data 7
Genes (39): ANKRD66, GMPPA, SH3BGRL2, CFAP73, PLCXD3, FLRT3, FAM240B, GPR6, BEST4, OR51D1, TAFA1, FAM241A, COPS4, SCUBE2, SSX2IP, ALOXE3, EXOC4, OR51E1, ASIC4, RGS13, HES7, CNOT12, TCF7, RGS1, HAS2, MSTN, RASAL1, NKX2-3, SKIL, LYPD1, DTX1, STXBP5, PLA2G7, RPS8, PMP22, PER1, NEUROG2, POU6F2, B4GALT6

Column: 41467_2023_39191_MOESM10_ESM.xlsx-state25-pig_high-Unnamed_14
Caption: using the Phylo-HMGP model43 (Fig. 4d and Supplementary Fig. 34b, c and Supplementary Data **7**)  Supplementary Data 7
Genes (43): INPP1, ASIC4, CNOT12, FAM240B, MSTN, NEUROG2, GPR6, BBS2, ANKRD66, RGS13, HAS2, DOCK5, ZEB2, FAM241A, SSX2IP, COPS4, PRKN, B4GALT6, BEST4, CHRM2, SKIL, FLRT3, PLCXD3, PLA2G7, OR51D1, ALOXE3, PER1, CHRM3, USF3, LYPD1, RITA1, GMPPA, LRRN3, DRC10, NIPBL, POU6F2, SH3BGRL2, RASAL1, HES7, CTIF, OR51E1, TAFA1, STXBP5

Column: 41467_2023_39191_MOESM10_ESM.xlsx-state25-pig_high-Unnamed_18
Caption: using the Phylo-HMGP model43 (Fig. 4d and Supplementary Fig. 34b, c and Supplementary Data **7**)  Supplementary Data 7
Genes (36): STXBP5, OR51D1, TAFA2, SH3BGRL2, RASAL1, NKX2-3, INPP1, PLCXD3, FAM240B, HES7, TAFA1, MSTN, EXOC4, TCF7, LCA5, B4GALT6, AP1AR, CFAP73, ALOXE3, ASIC4, OR51E1, PER1, RGS1, ANKRD66, SKIL, FLRT3, BEST4, DTX1, RPS8, RGS13, PLA2G7, SSX2IP, POU6F2, COPS4, LYPD1, NEUROG2

Column: 41467_2023_39191_MOESM10_ESM.xlsx-state25-pig_high-Unnamed_26
Caption: using the Phylo-HMGP model43 (Fig. 4d and Supplementary Fig. 34b, c and Supplementary Data **7**)  Supplementary Data 7
Genes (40): FLRT3, ASIC4, GPR6, RGS1, STXBP5, MSTN, TCF7, CTIF, GOT1, RGS13, NKX2-3, LRRN3, SH3BGRL2, FAM241A, EXOC4, POU6F2, TAFA1, LYPD1, CFAP73, COPS4, SKIL, CNOT12, PER1, HAS2, NEUROG2, RASAL1, PLCXD3, CNTLN, BLK, INPP1, ALOXE3, HES7, B4GALT6, PLA2G7, PMP22, USF3, RPS8, BBS2, SSX2IP, BEST4

Column: 41467_2023_39191_MOESM10_ESM.xlsx-state25-pig_high-Unnamed_30
Caption: using the Phylo-HMGP model43 (Fig. 4d and Supplementary Fig. 34b, c and Supplementary Data **7**)  Supplementary Data 7
Genes (41): PER1, FAM241A, SH3BGRL2, BLK, MSTN, SKIL, PLA2G7, POU6F2, HAS2, LCA5, LRRN3, EXOC4, NEUROG2, ANKRD66, TAFA1, B4GALT6, TAFA2, PMP22, RGS1, RGS13, CHRM2, ALOXE3, BEST4, RPS8, BBS2, LYPD1, COPS4, DTX1, INPP1, FLRT3, TCF7, PLCXD3, SSX2IP, CFAP73, PLK3, RASAL1, NKX2-3, DRC10, ASIC4, USF3, STXBP5

Column: 41467_2023_39191_MOESM10_ESM.xlsx-state26-dog_high-Unnamed_5; 41467_2023_39191_MOESM10_ESM.xlsx-state26-dog_high-Unnamed_6
Caption: using the Phylo-HMGP model43 (Fig. 4d and Supplementary Fig. 34b, c and Supplementary Data **7**)  Supplementary Data 7
Genes (8): ISL1, STT3B, ELAVL4, AGBL4, TENT5A, DNAJC19, CHRM2, IRX5

Column: 41467_2023_39191_MOESM10_ESM.xlsx-state26-dog_high-Unnamed_14
Caption: using the Phylo-HMGP model43 (Fig. 4d and Supplementary Fig. 34b, c and Supplementary Data **7**)  Supplementary Data 7
Genes (10): FXR1, CDH2, DNAJC19, ISL1, COPZ1, IRX5, TBCEL-TECTA, STT3B, ELAVL4, TENT5A

Column: 41467_2023_39191_MOESM10_ESM.xlsx-state26-dog_high-Unnamed_18
Caption: using the Phylo-HMGP model43 (Fig. 4d and Supplementary Fig. 34b, c and Supplementary Data **7**)  Supplementary Data 7
Genes (12): AGBL4, COPZ1, FXR1, IRX5, DNAJC19, CHRM2, ELAVL4, NFE2, ISL1, TENT5A, STT3B, TECTA

Column: 41467_2023_39191_MOESM10_ESM.xlsx-state26-dog_high-Unnamed_26
Caption: using the Phylo-HMGP model43 (Fig. 4d and Supplementary Fig. 34b, c and Supplementary Data **7**)  Supplementary Data 7
Genes (12): AGBL4, ELAVL4, DNAJC19, ISL1, SOX5, IRX5, NFE2, STT3B, FXR1, TBCEL, CHRM2, TENT5A

Column: 41467_2023_39191_MOESM10_ESM.xlsx-state26-dog_high-Unnamed_30
Caption: using the Phylo-HMGP model43 (Fig. 4d and Supplementary Fig. 34b, c and Supplementary Data **7**)  Supplementary Data 7
Genes (11): DNAJC19, IRX5, ISL1, AGBL4, SOX5, ELAVL4, TENT5A, FXR1, STT3B, COPZ1, TBCEL

Column: 41467_2023_39191_MOESM5_ESM.xlsx-GOM_vs_MAD-Unnamed_2
Caption: and WL groups compared with the NC group. In situ Hi-C assays of all **2**  Supplementary Data 2
Genes (1707): C1QA, IRS2, TMEM184A, CSF1R, RFLNA, GJA4, PTPRD, GMFG, FHAD1, GRB14, SBK2, SH3BP4, SLC46A2, CLCN5, EPHB6, MAP3K6, ADH1C, FCER1A, PLEKHA4, MILR1, SLC9C2, RAVER2, THBS1, AMIGO2, PRKAR2B, ASPNAT, COL4A5, XCL1, SCML4, S100A6, FAM124A, SOX10, SLC1A5, PAFAH1B3, SKAP1, VIT, GARIN1B, PKP2, UCHL1, ETV1, NTRK3, PRXL2A, IGFBP2, PLAU, ARL11, CDC14A, IRF1, ENPP3, THBS4, WT1, GRHL1, PIP5K1B, ADCY6, IFNLR1, TPPP3, TDRKH, PANX1, RPS6KA1, GABRA1, SHISA3, CHODL, CKB, AACS, PITX1, POSTN, CCDC85C, GCNT2, RASL11B, CCN5, GRTP1, ELAPOR1, SQSTM1, C1QL3, PRSS12, INPP5A, HOXD3, EAF2, PTGFRN, ADAMTS13, RFTN1, ANKRD22, DYSF, OIP5, HOXA2, ATP2B1, GALNT16, SLCO5A1, CRTAM, SEMA3D, NFE2L3, LY9, SLC2A13, GJA1, TMEM52, CCL19, MTNR1A, TFPI2, SYK, FGFRL1, SMOC1, CCDC60, ACTA2, ZNF385D, NRG2, RDH5, GADL1, GPRC5D, NOX4, BMP7, ARHGEF5, EOMES, ORC1, PTGDS, GPD1, KCNK2, ARL4D, PFKFB3, MAP3K12, CLIC5, LAPTM5, GCNT4, RNF17, PTK2B, INSYN1, KIAA1958, SEPTIN1, TXK, CTHRC1, NIPAL1, NDNF, PIK3AP1, AZIN2, IL7R, KIFC3, GDE1, SPTLC3, RIPOR2, FOS, BNC1, SPIRE2, CFAP45, MASP1, CD8A, NHERF2, SLC16A1, ANO4, XKR4, SLC18A2, CACNA1H, UBE2QL1, MAP4K1, NKX2-5, MYMK, ME1, LIMS2, ELL3, UCP3, ARSJ, NOBOX, GPRC5C, FAM20B, PTHLH, NCS1, LTBP2, CPE, HCK, FLYWCH2, GPM6B, GPM6A, REXO4, MBNL3, NDUFA11, MAPK10, QSOX1, CCDC181, VCAM1, SRL, EMP3, COL5A3, KLRB1, TBC1D20, NSDHL, C4A, ELMOD3, IL12RB1, CCRL2, LMNB1, CROT, PTCHD3, PDE1A, SYTL1, CMKLR1, OLR1, TPM2, MAB21L2, OGDHL, PLEKHA7, KCNK6, PTGER2, FCER1G, PAQR9, FAH, CLDN15, PABPC4L, SHOX2, GRHPR, FREM2, NT5DC2, TNNC1, SLC6A17, ST14, OPLAH, F2RL2, PAX5, WNT5B, CCDC136, WAS, TP53INP2, PDE6C, COBLL1, ADCY2, TLCD2, TMEM151A, ACE2, CFAP161, NUP43, ARL4C, KLRK1, STC1, GJC1, SDCBP2, ADAMTS6, FZD7, SERTAD4, MOK, TIGD5, LTB4R2, CNN1, CTTNBP2, CLCA4, ATF3, PON1, CARMIL3, SASH3, SLC6A8, GPR82, SLC3A2, FOXF1, TSPAN12, ANGPTL1, HTR2B, NHSL3, CPT1C, ARHGAP28, SIGLEC1, TLR2, ITGA8, EIF4EBP1, SACK1D, GFOD1, RHPN2, STARD4, DSG2, NEFL, MYCL, RBP7, ANKEF1, CGAS, THSD4, SLC35G1, IGSF6, BCL2L14, NOS1AP, MEIS1, FHOD3, GRIA2, CARMIL2, PIK3CG, MPZL2, RASL12, GUSB, NUGGC, ERBB4, BICC1, KAZN, VMO1, MYO1F, ITGAV, ZBED2, CELSR1, IL23R, MT-CO1, PTX3, LEPR, TSPOAP1, FRAS1, PTPN13, GPR68, SSTR3, CRABP1, MGST1, MIGA2, KLK11, SLAIN2, CD4, SLC6A13, MMP16, VSIG4, OBSL1, IDH1, GIMAP4, MICALL2, COL6A6, MYLIP, DDX25, NPTXR, AEBP1, BIN2, NR4A3, SLC24A3, WFDC1, MAP7D2, CNKSR2, CYTIP, HUNK, PHGDH, ETV5, MREG, GBE1, CGNL1, ITK, CD109, SMIM35, GBA3, TBX1, MCM4, HEPACAM2, ABCA3, CRYM, PLEKHH1, NELL2, NCR1, FGD2, PINK1, SLCO4C1, CD180, RHOD, TAGAP, ACADS, ADORA2B, HOXC9, PIK3R5, DDR2, GFPT2, CCDC141, ITGA6, RGS4, MICOS13, TYROBP, MEOX2, RASSF5, TENT5A, P2RY10, SERPINB5, RHBDL2, RRAD, RIMS1, F8, GOT1, CBR3, TKT, LIPG, RYR2, NES, SNCG, TRABD2B, SLC3A1, NIT1, RGCC, DUOX2, TNFRSF21, FGFR4, FAP, LGALS12, TLX1, KATNBL1, KCNK7, MAP1LC3A, FAM180B, MARCHF1, S100A2, NDUFB7, ITGA7, NINL, PPP1R15A, SLC22A4, DIRAS3, OSGIN1, SCIN, ASPG, GALNT17, C4BPA, ROBO2, MFAP5, LOXL4, THPO, MAML3, KNTC1, FSTL1, CD8B, MTSS1, LRRC2, RSPO3, SYNC, ATP5F1D, CDC25C, COL4A6, BNC2, IL18, PRRG3, DSP, VEGFD, IQCK, ANGPTL4, DUSP5, TESC, HIBADH, AKAP5, ADCY3, KCTD15, CILP, DPYSL3, FAM162A, KCNT2, SLAMF6, LY6D, FAM111A, ADAM23, ZDBF2, OMD, PTPRK, TMC8, ADAMTSL1, ALOX15, ARSB, NDRG1, TFEC, ADGRL1, BLK, SIPA1L1, NR2F6, RANBP3L, NID1, ADAMTS4, FBLN2, ZNF185, CXADR, CASKIN1, HDC, BMP3, NLRP12, FRMPD4, PSMD5, YBEY, CAPN3, PTPRC, MMD, AXIN2, ETV4, RARRES2, MYH11, MYOM1, UPK1B, CD248, ROR2, IL6, ABCB8, FAM117B, RASSF8, SLC35F1, ASB2, EVPL, TACC2, HMOX1, PADI2, DGAT1, IRAG2, CHRNA4, TNNI2, SLC12A7, SCN2B, STMN3, TCF23, P2RX7, DHRS7, MAST4, LPL, FAM221A, HSD17B12, CASP1, ATAD2, FABP9, RORC, HOXC8, DOK2, JADE3, EZH2, TTC36, CD244, ADAM19, CEACAM20, FAM20C, PNPLA2, DMD, PACS1, RELN, CLEC7A, ADAMTS3, CYB5A, ATP8B4, PATJ, ZFPM2, PPP2R2C, COLEC12, CPT1B, CLDN1, APOLD1, AMBN, INPP5D, LMAN2, CA4, COL8A1, C1QTNF2, SMPD3, CDH11, PHEX, CLSTN3, GAP43, C3orf80, SYTL4, MAPK15, IFT56, ARHGAP42, KCND3, HAPLN3, PTGS2, WFDC2, NUP210, SMOX, UNC5C, STK4, EBF2, STUM, SLC30A3, PTPRCAP, UPB1, RBM38, ZFP36, BCAP31, ANKH, BHMT, PROX1, CLGN, GABRA4, SLC5A6, PDZK1, MKRN3, PI16, TUFT1, LGI2, MYO1D, PRDM8, LEF1, PPL, RGMA, NOX5, SPI1, AKAP19, KIF15, CDH23, CSF2RB, MT-ATP6, GRIP1, KRT14, CD38, LAMA3, HTR1B, OLFML3, AK1, SLC25A39, CELA2A, CMYA5, WNK2, ADAMTSL5, PYGB, ANGPTL7, PMEPA1, MAL, CDK14, SIX4, TRPM3, CHPT1, CCN3, RBPJ, SUSD4, MMP15, FGF18, GSC, SH3GL3, CXCL8, CCDC170, HCLS1, POLR3H, PTPRF, PSMB8, SLCO2A1, OSGIN2, GABRD, BEND6, MME, IL17B, PPP1R1B, TMEM144, BCAM, CAP2, ICA1L, STAC2, AIG1, CS, CYFIP2, DDIT4L, RASD2, CD22, ALOX5, HSPA12A, ORMDL3, CNN2, DEPTOR, EGR3, CD79B, EGFLAM, MCAM, ADAM33, KLHDC9, C1QC, ST8SIA2, IKZF3, SCIMP, TPBG, CD28, GCNT1, TMBIM6, SCRN1, C3orf70, KCNAB1, METTL22, SLC26A11, SLC41A1, ACAA2, POU2AF1, HAVCR2, PDGFRL, BOK, NHERF1, NDUFV1, NCALD, CLDN11, DGKB, WNT2, FN1, ALS2CL, PPP1R12B, PWWP3B, P4HA2, SUCNR1, BTK, KLHDC8B, PIEZO2, TPPP, GABRG1, CD99L2, SHTN1, CD101, ROM1, ITGA4, SESN3, DCN, GPT, GLT8D2, NREP, GPR153, SAMD12, FBLN7, WIPF3, PDLIM7, ENDOU, B3GNT8, DSC2, CDH1, LRP4, TMEM266, EPS8L1, CARD11, DACT2, KLHL34, FST, CRB2, BCAT1, KLF5, CSAD, EGFL7, ZNF232, VASN, IQANK1, GALNT15, DHRS9, MMP11, EXPH5, FAM169A, OSR1, RNF180, OPRL1, PENK, GPAT4, PBX3, UGDH, MARVELD3, TMEM38A, ZCWPW2, SERPINB2, LRRC8C, C1RL, DLG2, TGFB2, CLU, COL22A1, NCAPG, CNKSR3, CHN1, CDH20, KLHL23, LSMEM1, NDRG4, FITM2, PDCD1LG2, MMP24, ROPN1L, F2RL1, SERPINB10, CPXM1, FNDC5, GPR85, HBEGF, DHRS4, PRTG, PDGFRA, NANOG, ARHGAP15, RAPGEF4, IVD, CYBB, LURAP1L, SULF2, CXCL14, CDH19, CD53, FOXO4, IL20RA, DCLK1, MCTP1, TRAP1, PROSER2, RDH16, PLPPR3, STXBP2, C2, SCN1B, COQ8A, OSTC, PMP2, SAMHD1, KRT8, FBLIM1, MAP3K8, NCF4, TMEM54, PECR, ENPEP, STX1A, M1AP, ENPP2, EFS, KCNJ8, IL27RA, CD2, GPR174, SH3RF1, NTNG2, TNFSF8, XPNPEP2, PTK7, SELL, RADIL, FOSB, RNF144B, FCMR, COL23A1, KREMEN1, TASL, PI15, FERMT3, MT-ND2, GLIS2, FBLN1, SGK2, SLC4A3, CORO6, RAB23, SMIM1, ITGB2, ST3GAL5, LRRC25, SORCS1, SLC1A1, MICU3, CLUH, ST6GAL2, B3GNT2, FLRT2, SPAG8, SOX6, CCL26, LPIN1, KCNQ5, CD69, FOXP2, SH3BGR, SYT2, PLXNA4, LIPE, CSRP2, APCDD1, PCP4, MAN1A1, IQCE, UCP2, S100A14, TCN1, CST6, KLRD1, PRSS35, EPOR, PGR, STAP2, CD36, KCNB1, GPR34, GFAP, IGSF8, LDB3, FMNL1, UHRF1, LMX1A, CLDN3, BMPR1B, PCK1, RASSF7, SIPA1L2, SERPINE3, PXDN, CHST9, PRDX3, LRP2, STAT4, SH3TC2, IFNAR1, THEMIS2, SHMT2, C1orf185, FZD2, CASS4, EGR2, CKM, ATP1B1, PTGIR, HENMT1, ATF5, EGFL6, ST6GALNAC3, PLA2R1, CSRNP1, CITED1, PROCR, CMTM3, IL10, TMEFF2, UPK3A, FMNL3, TYRO3, PLEKHF1, CCR1, PARD6G, GPD2, HIGD1B, EHD3, MAP3K9, SLC43A3, VIP, RNASE4, ISYNA1, ALDH1A2, TIMM44, FZD3, PXYLP1, TBX18, KYNU, UNC93A, RIMS2, MAP2, IKZF2, BAG3, PARD6B, PDE4B, RXRG, ACAA1, CRAT, CYSRT1, GSTM3, SLC13A1, KDF1, SLC7A5, BTNL9, TNFAIP2, MTUS2, GRIK3, CD37, CCBE1, ARRB2, TMEM132C, NTN4, NKX2-3, LCP2, PLTP, PPFIA2, MGLL, SLC25A29, SEMA3E, DENND2D, ART4, HES1, TSPAN32, PPP1R9A, CD226, PAMR1, CHRM2, SLC25A20, NUPR1, SPOCK2, SRGN, ACSS2, TIPE2, MASP2, AMOTL1, CSPG4, PLIN1, PFKFB1, ZNF311, GNAO1, TNNT1, FBN1, ABCB6, LONP1, NRXN1, RSPO1, REC114, FGF9, JCAD, NEK5, FBN2, COX8A, TMEM120B, GRM7, PCYOX1, PRKCZ, ARHGAP44, TLE1, PTPRO, CDCP1, GATA6, PLS1, GEM, IRF5, KLF4, NKG7, WWC1, ADAMTS16, CX3CR1, TMEM156, MAP6D1, CHL1, BMP5, CCDC3, EMX2, CCR6, RUNX2, MICAL1, PTPN6, ADCY7, PON2, AIFM2, PLBD1, ID1, GNE, MAP3K21, COL5A2, TLR6, SPINT2, WNT2B, PERP, DPF1, IKZF1, PEG3, WLS, LMOD1, RIOX2, DGKG, ILDR2, TAGLN, KCNAB2, C14orf93, AREG, ELMO3, MRPS18B, BCO1, NEO1, CHAF1B, UNC45A, TP53I3, SLCO2B1, DDX60, TNFRSF13C, LDLR, ECT2, SMOC2, MBP, VWCE, PTPN7, FCRL3, SCN3A, EZR, LY75, MYCN, CCDC80, RAB6B, OIT3, NDN, DCST1, NEGR1, ETFDH, CCDC69, ZFHX4, TNFSF14, PBX1, CCR7, ARL2BP, TIMD4, B3GNT7, AGPAT1, TMEM98, CXCR6, ABTB3, CLEC3B, DUSP1, GPR176, ETFB, SEMA5A, CCL21, MRAS, HOXD8, COQ9, RASGRP1, TMPRSS13, SLC1A4, AIF1, CFTR, CACNA2D3, IL17RB, HMCN2, GRIFIN, TRIB3, CADM4, MET, ABHD5, PLEK2, FCGR1A, LRIG1, NCF1, CYP27A1, KLHL4, ADRB1, PPM1H, SLC15A3, GPR156, NKX3-2, PLK3, ISL1, SMTNL2, CRYAB, NDUFA10, ACTN2, DKK3, MCOLN2, LDHD, LGALS3BP, HAND2, IL21R, CST3, PDHA1, SACK1H, CEBPA, REEP1, CD84, GRID1, POPDC2, ADGRE5, NR4A2, STEAP1, IDO1, SLC25A17, NSMF, TRPC4, EPCIP, LRRC49, PDK1, NKAIN2, PTPN3, CPEB1, EEIG1, RGS10, MATN4, SLC6A20, LMO7, CHMP4C, SEPTIN3, EYA4, DUOX1, NFKBIZ, NCAM1, MFSD2A, FBXO2, EFEMP1, STYXL1, EPN2, SERINC2, SERPINI1, TOM1L2, FDPS, CD96, LDLRAD4, LONP2, LRIG3, TRHDE, CA3, NPTX1, TMEM154, FBP2, DTX4, TSPAN15, CACHD1, SCD5, PREX1, MAOB, TNFAIP6, SERPINF1, ADAMTS12, EPDR1, RASIP1, RCAN3, ESRP2, THBS3, GLI3, PHB1, SLC25A11, CFAP100, KCNMA1, GHITM, PTPN22, DEPDC7, RTN1, ZFP92, RGS17, TGM1, ESM1, PKIB, GALNT18, PDHX, STXBP6, PRKG1, ATP1A2, IL10RA, GRIA4, ATP8A1, CD300C, ARAP2, ECH1, PAPSS2, MRGPRF, D2HGDH, IL18R1, MS4A7, AQP3, AFMID, EMB, SLC2A4, SYTL3, MEGF8, NCEH1, CROCC2, SLFN11, CAPN8, ADIPOR2, CSDC2, GDPD5, LRCH2, CCR5, PLPP1, RAB34, CD200R1, C9, CDON, VASH2, ACSBG1, COL8A2, SLIT1, SERPINB9, UQCR10, CFAP69, CD14, MMP19, CLIC3, ITGA11, RNASEL, ADAMTS20, SRF, ENPP6, TESPA1, ACKR5, DDHD1, LOXL1, SLCO4A1, ADGRG3, LGR5, DTL, NOS2, JUNB, NCKAP1L, CACNA1D, ZC2HC1A, FRAT1, DLX3, RAP2B, MDH1, TLR8, ALDH3A1, MPC2, DUSP2, AK4, HOMER2, LRATD2, SORBS1, RAC2, TNFRSF19, IRAG1, TCF7, GRIK5, RGS1, NINJ1, KMO, SLC16A12, CD86, IL16, TREM2, TRPC3, UQCRC1, PLIN4, KCNA3, NFATC2, DBNDD1, SERPINB11, ISLR2, TPM1, SAMD5, C3, SDK1, PDGFD, DAAM2, MPP7, RFC4, LRRC66, SV2B, WNT16, PKD2, PTPRJ, SH2D1A, LHFPL5, CDKN1A, PLCG2, ECHDC1, SPATA17, ASXL3, S100A12, SLC16A10, RASSF10, CHCHD10, LAMC3, CYP2S1, EVI2B, FAM111B, SOCS3, TIAM1, CCDC190, DRC10, PARP14, SLC45A3, ACTG2, ECRG4, PDE9A, CD44, DENND1C, COL13A1, JCHAIN, SREBF1, ANXA9, TMEM150C, HDHD5, PAQR7, PDE10A, ALDOA, PLOD2, DBI, CKAP4, PHLPP2, BARX1, ADRA1A, SLIT2, LSR, GCSAM, SAMSN1, PLCE1, SIK2, SMTN, TSPAN2, RNF157, ATRNL1, LCP1, LIX1, FCN2, ACO2, TGM5, CDO1, BICDL1, CD48, PCSK1N, TAFA4, STC2, TNC, NTNG1, SEMA7A, CD320, PCDH17, APLP1, MEI4, PIK3CD, FGF22, EPB41L5, PRF1, LGMN, PLCB2, ECM1, AGPAT2, ANO1, BAIAP2L1, SGCA, RGS16, STK26, MCU, SAMD3, AGBL2, GPC6, MYBL1, PDE1C, GJA9, DSTN, MDGA2, DIRAS2, SERPINB1, DES, NOCT, HYAL4, BAMBI, FERMT1, LIMD2, KCNMB1, PRKCD, CDKN2B, EFHD1, SYT11, CUEDC1, DEPP1, AP1S3, SULT1B1, SC5D, GNA15, PLPP2, CD3D, DRAXIN, FAM20A, LSP1, MCTP2, P3H2, KANK4, RNF128, MGST3, DTX2, ZFPM1, CD19, GPR160, SPDL1, EGR1, GGT7, SLC25A1, TMTC1, TUB, ANKRD6, SEMA3A, MT-ND5, CCNB2, FGF12, XK, NLRP3, CRACD, KLB, SLC25A22, SLC4A4, CD5, RERG, GIMAP8, GAL3ST3, C1QB, LY86, MYLK, CCN4, P2RY8, HOXC6, TNFSF15, PFKM, MARCO, EPHX1, SLC25A4, GPC1, BMPER, CRYBG1, EPS8L2, LYPLA1, ASPN, PCDH9, THSD1, UBASH3A, CLDN23, FAM133A, EDNRB, ACER3, GFRA1, GJB6, TENT5C, CHRD, VEGFC, JMY, NTF3, OSR2, MT-ND4, AGMO, ACADSB, PTPRQ, DUOXA2, COL21A1, GPSM2, GPX4, RTN4R, PRRX1, MAL2, WBP2, ADGRD1, FAM131C, FYB1, GSDME, MMP27, GAMT, CSRP1, AR, GSDMA, ALDOC, ARL4A, HTRA3, FEZ1, MTCL1, COL12A1, ACVR1C, VAT1L, UNC5B, ITGAM, ADRA2A, AJUBA, CD163, ANO9, OTULINL, C5AR1, CHST11, NR4A1, RPS6KL1, PEX3, AKR1B1, PRKCQ, FKBP10, KRT7, IL22RA1, ELOVL6, FBXW5, PLD1, SLC6A4, HR, GNMT, WNT9A, RASSF2, RETSAT, MACROH2A2, RADX, ARL6, SLC22A3, PPP4R4, CCR2, ADGRG2, UAP1, FSCN1, COQ10B, IRX3, LPXN, ADRA2B, SLAMF7, LSS, BANK1, ARHGAP30, SPARCL1, HS3ST6, SERPINB7, RHOH, ACADVL, FMOD, CD3E, RIPK4, GRK5, ZBTB7C, TMC6, SERPING1, ECHDC3, NECTIN1, PLXNC1, RTN4RL1, PODNL1, ADORA1, DNASE1L3, GALNT12, TNNI3, DOCK2, TRHR, LAMC2, FRMD4B, ADIPOQ, MRC1, EMILIN2, CALHM6, ECHDC2, SPTBN2, TENM1, ACSL1, VIPR2, DISP1, KCP, PPIF, CTRC, NLRC3, NMI, BNIP3, SFRP4, VAV1, OSCP1, ITPRIP, SEMA3C, NHSL1, GAPDH, USP43, RDH10, TEAD2, IL1A, S100A8, XCR1, BCL11B, MGST2, CCDC39, HSDL2, RAB38, PC, SCG3, TM4SF1, LGALS3, MARVELD2, UBASH3B, ZNF628, RFX2, DYNLT2, HHAT, STK17B, TCTN1, SLC25A34, ETV7, CYP1B1, DDAH1, FHL2, ANO3, CD247, CDCA7, SFRP1, TNFAIP3, RIMKLA, PTAFR, CISD3, SCN7A, TPM3, MEGF6, RASGRP4, CLEC11A, EBF3, CAT, FAM167B, FAM110C, GATA5, MS4A2, FOXC1, HPSE, MYL9, RERGL, ZNF579, LZTS3, KCNJ5, PPBP, SH3GL2, GPR171, AMMECR1, PTGES3L, DOCK10, LPP, OLFM1, AARD, TNFRSF4, FZD8, GLDN, MAPK13, P2RY12, SIX2, TNFSF13B, NYNRIN, FNDC1, SPARC, ZSCAN9, CCN1, VCL, GABRA2, LRFN5, UBE2G2, TIMP4, PLCL2, HSD11B1, MYO7B, CPZ, CALHM5, SLC15A2, TTC12, SLC16A5, PGAP1, DIPK2A, AHRR, SCEL, ISM1, MATN2, PTGES, PEBP4, FBXO40, WNT5A, MT-ND6, DDO, CXCL9, OSBPL6, UPP1, BTN2A2, GPR37, CPT2, TFPI
